Paper: PMC13776270
Source: Rummagene, which extracts columns of genes from supplementary tables. Genes are given as human symbols even where the study used another organism, and not in the table's order.

Column: 13287_2026_5230_MOESM1_ESM.docx-2-Primer_name
Genes (28): CACNA1C CACNA1D GAPDH GATA4 GJA3 GJA5 HCN1 HCN4 ISL1 KCNH2 KCNH5 KCNJ4 MESP1 MIXL1 MT-CO1 MT-ND1 MT-ND2 MT-ND3 MT-ND4 MYH6 NANOG NDUFB1 SCN5A SOX2 TBXT TNNI1 TNNI3 TNNT2
